Paper: PMC6889628
Gene lists read by software from the paper's tables and supplementary files (Rummagene). Names were converted to human gene symbols, whatever the organism studied; row order is not kept.

Column: 12881_2019_923_MOESM2_ESM.xlsx-table_s1-name; 12881_2019_923_MOESM2_ESM.xlsx-table_s1-shared_name
Caption: which PTEN mutation influences prostate cancer progression, we identified the DEGs. A total of **1**  Additional file 2. Hub genes list in protein-protein interaction analysis
Genes (428): ABCA12 ABCC8 ABRA ACSM2B ACSM4 ACTA1 ACTC1 ACTL9 ACTN2 ADAM2 ADAMTSL1 ADD2 ADGRG4 ADRA1D AFP AKAP14 ALOX15 ALPG AMPD1 AMY1B ANKRD2 ANKRD66 ANPEP APOA1 APOA4 APOBEC2 APOBEC4 APOH ARMC3 ARSH ASB10 ASB15 ASB17 ASB18 ASCL3 ATOH1 ATP11A ATP1A2 ATP1B4 ATP6V0A4 ATP6V1G3 ATP8B4 AZGP1 B3GNT6 BAAT BARX1 BMP15 BMPER BPIFA2 C10orf53 C11orf16 C1QTNF9B C1orf105 C6 C6orf118 CA3 CACNA1S CACNG1 CACNG4 CADPS CALML3 CAMK2A CAPSL CAPZA3 CARTPT CASQ1 CATSPERD CAV3 CAVIN4 CCDC33 CCDC63 CCK CCNO CDH10 CDH18 CDH7 CDY2A CEACAM5 CEL CFAP45 CFAP47 CFC1 CHRM3 CHRNA1 CHRNA2 CHRNB3 CHRND CHRNG CIB4 CIMIP4 CKM COL10A1 COL25A1 COL2A1 COL6A5 COMP CPA1 CPXCR1 CRH CRYGB CRYGD CSF3 CSRP3 CST6 CTCFL CXCL5 CYP11A1 CYP11B1 CYP27A1 CYP3A5 CYP4F2 DACH2 DCC DDN DEFB108B DEFB135 DHRS7C DHX36 DLGAP1 DLK1 DMRTC2 DNAAF6 DNAH12 DNAH3 DNAI1 DNAI2 DRC7 DUSP29 DYDC1 DYDC2 EDN3 ENKUR ENO3 EPPIN-WFDC6 ERG EVX2 F5 FABP6 FAM216B FAM81B FBN2 FBXL3 FBXO40 FOXD3 FOXG1 FOXI1 FOXL2 FSHR GABRA1 GALR1 GARIN3 GAS2L2 GATA4 GC GNG13 GOLGA6L2 GPR119 GPRC6A GRM7 GSTA1 GYPB H3C15 HABP2 HAO1 HDAC9 HJV HNF1A HPDL HPGD HPR HRC HSD17B6 IGSF1 IL13 IL25 IL31RA KCNA7 KCNE1 KCNH6 KCNJ3 KHDRBS3 KLHL40 KLHL41 KY LAMC2 LAT2 LDB3 LGR6 LHX8 LINGO1 LMOD2 LMOD3 LRRC30 LRRC31 LRRC38 LRRC71 LRRIQ4 LRRN1 LRTM1 LYPD1 LYZL2 MAGEC3 MAP3K19 MATN4 MCIDAS MESP1 MISP MMD2 MT1A MT1E MT1G MT1M MUC1 MUC12 MUSK MUSTN1 MYBL2 MYBPC1 MYBPC2 MYBPH MYF5 MYF6 MYH1 MYH13 MYH2 MYH3 MYH6 MYH7 MYH7B MYH8 MYL1 MYL11 MYL2 MYL3 MYLK2 MYLK3 MYO18B MYOD1 MYOG MYOM1 MYOM2 MYOM3 MYOT MYOZ1 MYOZ2 MYPN NCAPD3 NEB NKAIN1 NOTUM NPPC NPY2R NR1H4 NR2E1 NRAP NWD2 OGDHL OLIG1 OPRPN OR10A2 OR10G4 OR10H5 OR11G2 OR14C36 OR1J4 OR2A12 OR2A25 OR2H1 OR2L13 OR2L5 OR2M4 OR2T10 OR2T2 OR2T34 OR2T4 OR4C11 OR4K13 OR51A2 OR51A4 OR52E8 OR52I1 OR56A4 OR5AN1 OR5B12 OR5B2 OR5P3 OR5V1 OR6A2 OR6C2 OR8D1 OR8K1 OR9A2 ORM1 ORM2 OTX2 P3H2 PADI3 PAH PAX1 PAX7 PCDHB8 PEBP4 PENK PIK3C2G PITX3 PLA2G2A PLA2G2C PLA2G2E PLA2G7 PLAT PON1 POTED POTEE PPP1R3A PRKAG3 PRM1 PROC PROK1 PRR35 PTK6 PTPRZ1 PYGM RBFOX3 RBKS RHCG RLN1 RNF113B ROPN1L RPE65 RPL3L RPTN RSPH1 RSPH4A RXFP4 RYR1 S100A1 S100A12 S100A7 SAA1 SAA2 SAA4 SCGB3A1 SCIN SCN1A SCN4A SDR9C7 SERPINA11 SERPINA4 SERPINA6 SESN3 SGCG SHH SHISA9 SI SIX3 SLC12A1 SLC17A2 SLC18A3 SLC22A10 SLC2A5 SLC36A2 SLC38A4 SLC3A1 SLC5A1 SLC6A3 SLC7A14 SLCO1B3 SMPX SMYD1 SOHLH1 SOX11 SOX3 SPINK1 SPMIP5 SPO11 SPRR4 SRL STAC3 STATH SYNPO2L SYTL5 TAAR8 TAC1 TBX20 TCAP TDO2 TECRL TECTB TEKT1 TENM1 TEX55 TFF3 TIMP1 TM4SF5 TMC1 TMEM220 TMEM26 TNMD TNNC1 TNNC2 TNNI1 TNNI2 TNNT1 TNNT3 TRDN TRIM54 TRIM55 TRIM72 TSPY2 TTC29 TTN TYRP1 UGT2B10 UGT2B15 ULBP2 UNC45B UTS2 UTS2B VGLL2 VIL1 VNN1 VSIG2 VTN WDR38 WIF1 XIRP1 XIRP2 ZAR1
